Paper: PMC13633243 (part 1 of 4)
Gene lists read by software from the paper's tables and supplementary files (Rummagene). Names were converted to human gene symbols, whatever the organism studied; row order is not kept.

Column: 41467_2026_77903_MOESM20_ESM.xlsx-Sheet1-Unnamed_2
Genes (1949): ABHD4, MINDY2, ST14, PLSCR1, TMEM64, DNAH7, MAGI3, RIPK4, CHSY1, ADAMTS5, MAPK1, IRGQ, GSR, LIF, PBLD, RASGRP1, MSH6, STK33, S100A11, EFCAB14, FHIP1B, MDM4, PHYKPL, MCCC1, PCYOX1L, TGFA, ABTB2, RNF11, BMPR1B, NDRG1, COL28A1, NCOA7, SUPT3H, PHYHD1, RCOR1, EFHC2, REL, BSDC1, TDRKH, SYK, ZBTB7B, SAR1A, ATP1B3, MYOF, JMJD1C, ITGA2, NCMAP, ADAM9, RNF19A, MAFG, DHCR24, ZDHHC9, SDK1, ZNF124, BRAF, RASL11A, GPRC5C, GMFB, ROBO2, RTN3, PHF20, OVCH2, CYRIB, DDX42, KDM1A, RREB1, SYNRG, JPH1, CLDN7, RHBDL2, MAN2A1, SAMD4A, PCCA, ITPKC, ZPLD1, RHOV, ZNF44, TDG, EIF2A, ADNP2, AKIRIN1, FGFRL1, YAP1, TSPAN5, EIF2AK3, RAB17, COBL, TFE3, YTHDC1, SEMA3B, C4orf33, PTBP1, TIMM10B, ABHD3, NFKBIZ, SPIN1, CTCF, IFT57, EVPL, PTPRS, FGD4, RLF, CDK16, MAP1LC3B, RBM47, SEMA4B, KPNB1, RAB32, CHKA, TES, THUMPD2, VASP, DZIP3, CLIC6, SLC67A1, TBC1D9, POU2F3, ADCK5, PFKFB2, ILF3, PARD6B, ATF3, FLCN, ITLN1, ADCY7, CDH1, FDX1, RAPGEF3, PPP1R13L, MOB1B, ODR4, ENO1, ZSWIM4, GLIS2, SLC16A5, CCNL1, TEC, CDH16, XBP1, UBAP1, E2F3, KCMF1, DNAJC30, TNFAIP8, LPIN1, IP6K2, REC8, TNFAIP3, COBLL1, CTSK, RCAN3, DRC10, HDX, STRN, PARD3B, PLEKHA5, ABLIM1, RIMBP2, SLC25A33, CNN2, DOCK7, CEMIP2, PSPC1, RALBP1, SCML1, WAC, PDXDC1, ZNF98, PCGF5, PAX8, GRIN2B, DRC11, GPBP1, AGPAT5, PIGA, AGR3, SERP1, CCDC120, DDIT4, RGPD5, TFAP2A, GMPPB, STAT1, UIMC1, KCP, FRAS1, FNDC3A, S100A14, SNX9, KIF3B, LY6K, XPNPEP1, UBR4, RGL3, ZMYM2, TRABD2B, KCNK5, CLDN12, FAM110C, XPO6, HIVEP1, ZNF787, ZNF746, CCDC85C, TRAPPC2, SP4, TBP, DNAJC1, TRPM3, CDC42SE2, LPCAT2, STAU1, POFUT2, ADAP1, SEC23A, C1orf159, TMEM51, FSIP1, PPP1R9A, KLF10, SCN2A, PEG3, ADAM17, KSR2, ZNF827, RBBP8, SLC16A4, TRPV4, ZNF10, CAPS, PRKCA, PIK3C2G, COLEC10, INKA2, ZNF714, ZNF676, CGNL1, NUP98, MPP1, FHOD3, SMARCC1, MARK3, ANXA3, PTP4A2, MARCHF5, KDM6B, KMT2E, FSD1L, EEF1AKMT2, AAGAB, ADAMTS3, MAML2, LRP8, VEZT, YOD1, KCNJ3, FAM3B, TOX, HSPA12A, CLIP4, ASPA, SLC2A1, TMEM67, PRR35, MYO9B, KHDC4, ABITRAM, HNRNPL, TTC39A, CHD3, ULK4, CSNK1D, SRSF10, TLK1, ENPP4, SH3BP4, NUS1, CCDC138, PTPN3, ZBTB17, NAPRT, WSB2, GTF2E2, ADAM23, UBE2K, BBC3, ATOSB, ATXN2, HNRNPH1, RBM12, NUP62CL, ZDHHC21, GPRASP2, RNF185, SETD5, ITM2C, WDR41, CFB, PLEKHG4B, SCRN1, ANXA11, CRABP2, PTPRU, PLEKHM2, ZNF26, KCTD9, NEK10, EDEM1, JUP, TBC1D30, WNT9B, KANK1, PGGHG, PEX11A, GPRC5B, ABCC1, RELB, GALNT18, LENG8, ARL8B, MAPK8, FPGS, MAP7, SLC6A6, TMED5, WARS2, SMIM5, TBC1D1, GALNT3, SMS, TNIK, POU2AF3, EPCAM, ZNF14, MECOM, MCOLN3, RALGPS1, AP1G1, TRNAU1AP, DOK5, CTSD, MPPED2, BCAR1, CEP70, TMEM165, PHLDA2, LRRN3, FZD6, CXCL3, EFHC1, RETREG1, NEBL, FOSB, RNFT1, MPZL2, EZR, TBL1XR1, H2BC4, CCNYL1, NFKB1, LRRFIP1, EPN2, MBOAT1, GEMIN8, GOLGB1, KCNC3, DUSP16, ATP6V1C1, RAB3IP, METTL9, ATP11B, WFDC2, ABI1, PISD, FXYD4, SCAMP4, GARS1, PLCG2, UAP1L1, VCP, PER1, NEDD4L, NIBAN2, ZNF91, KRT18, COL4A5, ANKS1A, C1orf210, PIM2, FAAH2, FIGNL2, LAMC2, EPB41L1, LAT2, AKAP8, SAMD12, GPR39, ZNF440, INTS6L, GNAZ, GAS2L3, MYO1D, USP9X, PSME4, UBXN2B, MEF2A, CPSF6, REV3L, DKK2, PATL1, POMGNT1, UBE2H, ALPK3, FDFT1, TRAF5, ELF1, BHMT2, GPRASP1, H2BC7, SGPP1, TAB2, ERC1, PLD6, ARF6, SPATS2, LURAP1, OXSR1, INPP5J, TRIO, C6orf132, EGR2, PGCKA1, CRY2, TBC1D16, PDHA1, MORF4L2, DESI1, TIMM44, CNKSR3, PLXNA3, SCMH1, ARL4D, CDKL5, IGDCC3, GGT7, MTSS2, ITGAV, SPIRE2, SUPT6H, NAA50, CRYBG1, AASS, CCDC88C, NAALADL2, SACK1G, TSPAN15, FAM177A1, OSER1, CFAP20DC, NDFIP2, SMARCD3, RBKS, MBIP, NFKBIE, MARVELD3, HS6ST1, TRERF1, SLC25A25, TAX1BP1, LITAF, F11R, PDE4D, SLC9A2, MDM2, SLC35A3, PIP5KL1, MST1, HSBP1L1, SNIP1, RASAL1, RNF223, IL36R, ARHGEF10L, SRPK2, RAB15, CCNC, ALDH4A1, LAMC1, SGCD, HIVEP2, KLHL25, AFAP1L2, ZNF106, SH3GL3, TPP2, BCAS4, ANKRD11, IQGAP2, COL9A2, EPS8L2, HSP90B1, RTL5, ELF2, NFIB, MEGF9, NCS1, MON2, BCL6, CFAP45, MUC1, NECTIN2, NISCH, MAP2K4, PLEKHA6, WDFY3, ARIH1, TACSTD2, TOM1L1, RYBP, NLK, ZNF121, MEI4, COPS3, GLS, GATAD2B, MED15, GCC2, TMEM131, DTX4, GABRA2, CALU, TXLNG, MBOAT2, PIM1, EVC2, ARHGEF5, EEIG1, NFX1, DIP2B, PDXK, NPTN, LRRIQ1, TSPAN1, RBMXL1, FAM91A1, ARSJ, YY1AP1, RNF149, VPS37C, SGMS2, FGD3, OGT, LIPC, CSGALNACT2, FSTL4, DHRS13, WWOX, HS3ST5, SEC31A, TAB3, SLC37A3, RAB1A, HOMER1, SLC39A14, CUL3, PLXNB2, FHIT, ITGB8, C5AR1, DIDO1, LCN12, GRHL1, UBA2, TLN2, AIF1L, NECTIN4, ABCB1, F3, CNOT4, KATNIP, MIDN, PLEK2, GLIS3, NAA20, SACK1B, CNKSR1, BTG2, DIAPH1, RPS6KA1, HNRNPF, LIPH, TAF1B, GSTM2, SLC45A4, HSD11B2, FBXL13, RABGAP1, HNF4G, PIAS1, DUSP8, SPATS2L, S100A6, NUP50, LIMS1, RUFY3, PLIN3, NIPAL1, AKR1B1, HPSE, SLC4A4, DNMBP, ZNF431, ARID2, MET, ANKRD13A, SPATA2L, PKHD1, DTNBP1, AGBL4, SDF2L1, SRF, GATA2, TOP1MT, PROSER2, STAM, GFPT1, TRIP12, TACR2, REST, PIK3CD, CDH4, FHL2, PON3, SOCS1, SIN3A, ME1, EIF4A1, ABCD3, SMOX, ALAS1, DHCR7, SLC39A4, KCTD3, CERS4, RAD51B, KATNA1, EIF4E, HDAC5, ATG10, BCAR3, GATAD2A, SLC9A6, FBXW11, MYH10, SMAD3, ELF5, CGRRF1, RAI2, PPP2R2A, SERINC5, B3GNT5, NPAS2, TBC1D7, CORO2B, LIG3, ANKRD42, CHD7, FGL2, BIN3, HNF1B, PPP2R3A, IFRD1, EYA3, ZNF473, ZNF460, CYSLTR2, CALB1, SLC20A2, SLC35F5, UCP2, CTTN, CROT, PPM1K, NELFA, PPP1R14C, CDYL, PIK3C2A, DLG1, CTNNA1, YBX3, IER2, C5orf15, CDKN2AIP, TMEM176B, TMBIM1, PTGFR, CFD, ICA1L, CFAP210, KYAT3, MYO1B, PRDM2, DCUN1D3, CMTM7, VMP1, TRPV1, SCARB1, FAM107B, TRAK1, GAB2, ZNHIT2, SLC7A1, SRP54, FAT1, NOXA1, CSNK2A1, TWSG1, RABGEF1, H2BC21, ADH1C, CDV3, TMCO4, DLG2, SMG1, NFAT5, NFYA, HMGCS1, ROR2, IQUB, CDK7, ZDHHC3, PLS1, TOX3, VEGFA, NPC1, ZYX, RAB6A, ARHGAP29, ELOVL5, CETN2, INSIG1, MPRIP, XRN2, BHLHE41, BHLHE40, ESYT2, CD82, PTPRJ, NPLOC4, HSPA9, ACOX1, LPCAT3, MAT2A, UBAP2, SRGAP3, C1GALT1, PHF13, LRRTM4, GADD45B, AAK1, PTPN14, ZNF615, PTK2B, AP1AR, AVPR2, SREBF1, RABEP1, COL22A1, TPBG, SLC17A5, BLVRB, QPRT, RARA, SCNN1B, TJP1, PPFIA1, ZFAND3, SEPTIN9, COL26A1, DNAJC3, GALNT11, FOSL1, BCL9, NLRP12, SENP2, ERVMER34-1, GNA13, SGMS1, GNG12, ZNF274, VPS54, MMP7, ASTL, THRB, SHMT1, IRF6, NUP214, OTUD4, THBS1, CSTF3, TAF6L, ZNF654, HSPA5, MT1F, GPATCH8, TPST1, RASD1, L3MBTL1, AGFG2, DNAJC5, ACSL4, RTN4, CNOT1, RBM39, ASH1L, PNP, STX3, STAP2, NR3C2, MRTFA, RIOK3, TEAD3, LMTK1, ZNF100, CCDC198, PDK4, RAB22A, SLC23A2, CCDC74B, CPAMD8, NEURL3, ZNF184, IGF2R, ACTR3, NEXMIF, AQP7, LYSMD4, NRCAM, MAPKBP1, SHC4, STXBP6, DDX52, CDCP1, VPS18, INPP1, OAF, HDLBP, PIP5K1A, PPIP5K1, ERBIN, PLXNA1, CHMP4B, DDX39A, ASCL2, FBXL16, RNF121, SIAH1, HUWE1, SEC24A, PPA1, LAMB1, HK1, FRS2, FAM133B, TRA2A, MSMO1, UBE2G1, ZSWIM6, ZNF592, ATP2A2, EGFR, ODC1, KDM2A, CLIP2, FNBP1L, RAP1B, SEPTIN11, RHOQ, IPO7, PIGU, AFG2B, CHD2, DDX17, SUV39H2, MDN1, HELZ, RASSF7, NOCT, VAMP7, ATP12A, DDR1, CABP4, USP36, HOOK1, SLC39A11, ZNF20, PAWR, ZIM2, SPAG16, MXRA5, MROH1, KAZN, VCL, SAMTOR, PPP6R2, LARP4B, PROM1, RBP2, C1orf116, SLC31A1, RHBG, MTHFD1L, PC, POU5F1, SETX, TNFRSF19, RBM11, GCNT3, IRF5, RSPRY1, LHX1, BICDL2, CRB3, FLNA, COL18A1, ZNF207, CCND2, PPP1R2, C4orf54, S100A1, AQP2, VAV2, ZNF487, TICAM1, DHX29, ACTG1, WNT9A, EPB41L5, CENATAC, LIPG, ZNF208, ADAMTS9, IDS, CNOT12, PLP2, LDLR, GGA2, CRTC3, ESRP1, ATP2C1, ITCH, CSNK1A1, B3GNT8, IGSF9B, UBE2E1, STAG1, L1CAM, GNB5, LMO3, GBF1, KRT8, NHSL3, GMEB2, TRAF3IP2, TRIP10, B4GALT5, SDC4, SPAG1, ANKRD28, PAPLN, IL1RAPL2, TTLL4, TRPS1, ERRFI1, TMEM201, ADAMTSL3, RHEX, PPARD, WDR43, THRAP3, HOOK2, PLEKHA1, SEC24D, PPFIBP2, SGPP2, KMT2A, FLNB, BARX2, NR6A1, WSB1, ZNF486, SHANK2, GPR132, PDS5A, TP53BP2, PCGF1, ILKAP, CFAP46, CYP51A1, SGSM1, KRT19, TP53BP1, EPHA2, CBLC, HDAC4, ZFAND5, EPHB2, HNRNPC, PRR5L, SLC25A23, ANKRD6, DDX39B, MACROH2A2, EMX1, PER2, AZI2, DDAH1, DENND3, CAB39, TTC7B, KHDRBS1, MSI1, LONRF1, TNKS2, TRAF3, PRPS2, KANSL1L, ZNF608, ZNF93, SLC25A30, IQGAP1, SHCBP1, AFDN, DCDC2, CCN1, VWDE, TNPO3, LIN7A, CCNI2, ST7, SLC22A17, SLC52A3, LPP, ESPN, CIART, EML6, SSBP4, AFF4, PRKCE, ZNF398, DDX5, DOK7, IGF2BP2, MORN3, CNGA1, PALS1, SUSD1, TUBB4B, PDHX, CCNO, GRIK5, RAI14, DAP, CCDC181, EVI5, CDC14B, LRRC8E, CHP1, AFTPH, NRSN2, MARS1, SETD2, BTG3, PLEKHB2, GLYR1, POU2F1, BIRC6, TOP6BL, P2RX4, USH1C, USP47, PDZK1, UBA6, PNPLA8, STRBP, ERN1, SNX2, CTC1, EPHB6, DERL3, UCHL1, KLF6, CSRNP1, PSMA2, SHPK, BAIAP2L1, SLC38A4, SPPL3, CCSER1, SAMD4B, SLC16A3, F2RL1, TET3, IFNLR1, VGLL3, CRYAB, ITSN2, CCDC32, RALYL, CASP8, ZC3H12A, EPPK1, ADM, FOSL2, UNC5CL, TBC1D22B, PAFAH1B1, CMYA5, RASEF, MLXIPL, CYSTM1, LATS2, PGAP1, ZRANB2, ARID3A, CTSH, SOX6, DNAI3, NPEPPS, PARM1, MAFF, CCNK, PAPPA, SH2D3A, TDRP, MREG, DCAF15, ADGRL1, PAPSS2, GLA, MVD, AZIN1, STK40, SREBF2, MATCAP2, ZDHHC6, CXXC5, QRICH1, EYA4, CCN3, CFAP300, DEPDC5, PITPNA, OBSCN, SAMD8, MOK, DHX15, ATP8B1, VASN, SMPDL3B, NRAS, GRAMD2A, SPTBN2, MED21, INAFM1, PAK1, COQ8B, SLC6A13, CRY1, MAP4, MBOAT7, CUX1, SPMIP5, AGFG1, GABPB1, KCNK13, ATAD2, MOCOS, ZNG1E, WIPF2, SERP2, ACBD3, MICU1, CLINT1, TRIM26, USP3, DCAF16, PALLD, ZNF83, NCAM2, ARMCX5-GPRASP2, DNAJB11, PRXL2B, WTAP, EML4, SEC16A, EHD4, ZNF395, P4HB, LSS, SCNN1A, MCU, GK5, BAIAP2, SGCZ, DCLRE1C, MTMR3, ARHGEF35, RALGPS2, ACVR1B, TMEM50B, NHLRC4, GRHL2, TFCP2L1, RNF24, IQCB1, FRMPD1, HECTD1, ECHDC1, ZNF823, REV1, CBFA2T2, BHMT, ADAMTS16, YARS1, PELI2, TC2N, PDIA6, ARFGAP3, ZNF195, AFF1, TOMM34, SYT9, FBXL2, PTH2R, RAB27A, MED26, SLC39A6, G3BP2, NUP153, MAP3K14, USP42, PPARG, MUC20, MAP4K3, BRWD3, LSR, ANXA2, CBFB, SENP5, TMEM116, KRT7, ALOXE3, CLDN6, PTPN13, DICER1, WDR1, PPP4R1, MCTP2, BLNK, CAMK2N1, UBE2Z, ZFAND6, BTBD7, FXYD3, MNT, CXCL2, CD2AP, SORL1, KMT2C, YWHAZ, PPP1R15B, GATA3, CCDC91, MACROD2, RNF4, DPY19L2, CIMIP5, LURAP1L, SPIRE1, NUAK2, BCL10, SNTG1, MAN1C1, CFAP53, ZC3HAV1, DDOST, ABHD11, PKIA, TRIB1, TP53I3, SCPEP1, H2AC19, B4GALNT3, ADK, DDIT3, BMAL2, PCLO, INTS12, PPRC1, ENTPD7, MAPKAPK3, ELP2, MID1, FASN, DYRK1A, ESYT1, FAM20A, KPNA1, UQCC6, TNFRSF10B, LAD1, LIMA1, LNX1, APMAP, FBP1, TENT5B, SOX5, STC1, NBL1, PLLP, MAP3K15, CACNA2D2, ELOVL7, MBP, SF1, SS18L1, NALF1, PFKFB3, DMKN, ALKBH1, GUCY1B1, CWH43, ERO1B, LYPD3, DENND4A, KCNMA1, SAMD5, KCNQ1, IER3, SAT1, NUP88, GRAMD2B, SMC5, HIC2, CARMIL1, PLEKHA2, UBN1, KCTD8, SLC44A4, RPGR, HELZ2, RASSF6, CREM, EMX2, BACE2, SGK2, HMGCS2, KLF5, EDN2, SLC9A4, DOCK3, DUSP2, ILRUN, IGSF11, AKAP8L, NUP58, ALDH18A1, MYO6, EPB41, GOSR2, CRTC1, CXADR, MTR, PDIA4, ZNF516, ARHGAP5, FNIP2, PTPN2, PRPF38B, CYRIA, NLRP2, SLC25A29, OSBP2, CREB5, SIK2, RCAN1, FAM81A, SKIL, BANK1, MAP2K3, PIP4P1, PPP2R2D, MYO5C, GPRC5A, OTUD3, WWC1, SERTAD3, GPCPD1, ZNF430, GINS4, TPM4, TTC36, PDE8B, BNIPL, RHPN2, GNL1, MBD2, SCCPDH, ATP6V1B2, GALNT7, HYOU1, TMC6, EIF3A, GIT2, PIEZO1, U2AF1, TPD52, TCF7L2, CYB5B, TTC21A, ZFP28, MKNK2, PPP6R3, CDC42EP4, SMIM22, SETBP1, PRKAG2, MACF1, IKZF2, STK11, BTAF1, DOP1B, KIZ, NPNT, NFE2L2, LAG3, RAB11FIP1, MALT1, CD24, SLC22A5, FARP2, CRELD2, NFIL3, INTU, RNF128, PMEPA1, PKNOX1, LYN, DHX30, DDX24, CORO1C, TMEM178A, AQP3, PAK2, PPME1, ERP44, FREM1, NFKBIA, TUBA1C, SNX11, MAPK4, PNN, MTMR10, NT5C2, SQLE, BIRC3, HOMEZ, KIF13B, PARD3, ATP9A, REPS2, PRSS22, PLCL2, DNAJA4, EHF, OVOL1, ANKRD10, RANBP2, FAM20C, SPINT1, DYNC2H1, DENND5A, IGFBP2, MCL1, MAK, IP6K1, JAK1, CLDN4, PALM3, MAP3K5, CFAP57, FBXO34, GTF2IRD1, PLAUR, RAPGEFL1, POR, TRAF4, SH3RF1, FLVCR1, ERGIC2, C19orf38, LY75, STK24, PDIA3, NOTCH2, HDHD3, HOXC11, LRMDA, KLHL2, WDR59, FGF12, CDC42EP1, TUFT1, GXYLT1, TBC1D8, AKAP17A, GAB1, TMEM41B, NR4A1, SHROOM3, SNX8, TTLL10, FRRS1, WDR72, SPINT2, FAM110B, TARBP1, FHL3, TBC1D12, PASK, IFNGR2, STAT3, GMDS, KCNQ4, ARPC2, GDF15, SAMD11, GBP1, ATP13A3, ATF6, SMARCA4, CAPN5, IL6R, SPAG9, RBPMS, PFKP, PCDH7, TBX2, STK3, GTPBP4, MED24, PLPP5, BNC2, TNFRSF12A, MAL2, SH3GLB2, DCAF1, PAQR3, EMD, B4GALT1, ITPR3, CRELD1, ZXDB, RBBP4, SLTM, SLC19A2, HERPUD1, MYH14, CYBRD1, ZNF675, BLOC1S6, BRD4, NAPA, PPL, WDR37, ZNF618, NEK5, DSP, H2AC6, PPARGC1A, ETNK1, MYADM, PPP2R3B, TGIF1, ORAI2, MINDY4, CHGB, CASZ1, AP3D1, ARID3B, DYNC2LI1, FBXL22, HIF1A, INO80, WEE1, PKD2, TLCD4, RAB9A, FAM169A, ACADL, XKRX, CXCL16, CLU, HMGCR, PXK, FHAD1, CD55, MNS1, CSPP1, ANK3, MYO1E, TET2, ELL, FANK1, TM9SF3, SEC23IP, PLEKHH2, IQCH, IQANK1, TNS4, PERP, IRF1, FLRT1, PRRC2C, RAB5B, JPT1, ZNF461, ADGRG3, NAA15, OPHN1, DDX19A, MLF1, KTN1, LYPD6B, TEAD4, CLEC16A, MED13, CEP95, LLGL2, PER3, GAREM1, HMGA1, PRKCZ, PRDM16, ASAH2, SQSTM1, SMAD7, KDM5B, GBP2, PLAGL2, ARG2, ABO, TMPRSS2, SEC23B, TTC7A, GMNN, ELF3, ADAM22, MAPK6, PSEN1, BRINP3, ZFYVE9, ARFGEF1, TOX4, GINM1, CDK18, HTT, SPATA6, KCTD7, TRPV6, TMED4, SLC38A1, ACTN4, GBE1, DHX9, PANX1, SBNO2, BTBD9, SEC24B, MTREX, TOP1, TXNDC11, ANGPTL4, RDH10, ABI2, FYB2, ZFP36, GADD45A, PRTG, ST6GAL1, GPC1, DMXL1, GRIP1, ARF4, SCNN1G, ZNF292, NBEAL2, FAM149A, PLEKHA4, UGT3A1, KIF26B, MAP3K21, LAPTM4B, ASL, MYO5B, PATJ, KCNC1, HACD1, CAMTA1, ADGRG1, FOLR1, RAP2B, UBE2E2, PLA2G6, DRC4, ADAM10, CHPT1, ZFYVE16, SPSB1, KCNJ15, PLEKHG3, SIK3, SLC11A2, EXPH5, CLDN3, MIOS, TMEM263, PLPP4, RBM4, MYO10, MAGT1, PACSIN2, PTPRF, LHFPL5, RUSC2, RNF19B, PKD2L2, IST1, TBC1D10A, MAFK, LMNA, QPCT, UBE2W, ACOT7, PRPF39, CDK2AP2, TRIM55, B4GALNT2, ASS1, HIP1R, ADIPOR2, PLA2G4F, ARHGAP32, MYH9, APCDD1L, RAB3GAP2, MAPK10, UGDH, HUNK, RAP1A, MAP3K8, WAPL, GIPC1, PAX2, C3orf52, ATP6V0A1, NUP54, PRMT2IP, HSD17B7, AGRN, SLC25A45, PIM3, MTMR1, SYAP1, STX5, XYLT1, PTBP3, TMEM17, TULP3, ACAT2, RASA2, ACOT12, SLC16A10, NAP1L1, SH3BP2, METAP2, MRPL49, PAM, PGAP2, RAPH1, SH3TC1, EPOR, KLHL22, CAAP1, SEL1L, BACH1, USP16, MYO5A, VPS37B, ZNF433, MARCHF8, ZC3H7A, NCKAP1, PTPN11, AOC1, MACC1, CERS5, MAP3K9, IMMP2L, DNM2, INSIG2, FADS2, SMARCA1, GREB1L, DTNB, ZC3H7B, SORCS2, SYTL2, ARL5B, OFD1, CATSPERB, CA2, SSH2, ELL2, MAP1LC3A, MAP2K1, RASSF9, TASP1, RAB11FIP4, BCL2L12, GLDC, HELLS, SRSF12, ATP6V1A, THOC2, MIS12, GOLGA4, PRKCI, SCIN, FNDC3B, MYO3B, HMCES, POLR3E, CCDC12, ETF1, UBR5, UBE2D3, BLZF1, EFCAB5, CLCN6, CAPG, ENTPD6, MAP7D1, CLDN8, SLC38A7, LCORL, PUM1, ACTB, ANXA9, SLCO4A1, KLHL29, CKMT2, YPEL5, UBE2N, FHIP1A, CRTAC1, SORD, SLC26A11, BLTP3B, KIAA0232, ZNF300, TEX10, MYO18B, CCDC191, TMTC2, ARHGAP12, PHTF2, ZNRF2, CADPS2, S100A2, RFX2, KIAA0930, PIGR, PTGR1, SACK1H, MYRF, ZNF217, GNAI3, NCR3LG1, NR1D1, SLC12A7, FNBP4, ARHGEF12, ZFYVE26, SACK1F, MIDEAS, USP12, SAMSN1, ASAH1, PPP1CB, SRRM1, R3HDM4, HNRNPU, GPR160, SERPINF2, PLEKHB1, PTGER1, SLC4A11, SLMAP, TANC2, SPACA6, GCN1, DNAJB9, OSBP, SYNJ2, TP53INP2, NFKBID, FUCA1, SLC14A2, NR1H4, AGO3, CELF1, ATF5, KIF3A, LRRFIP2, NR1D2, TRO, RECQL5, RRAD, UBOX5, IDI1, AGO2, DENND2B, ZNF165, PIGQ, OCLN, MARCHF7, SIPA1L1, AHI1, SPAG17, HKDC1, SOD2, THSD4, SNX29, RAB7A, RDH13, DOT1L, ITGB6

Column: 41467_2026_77903_MOESM20_ESM.xlsx-Sheet1-Unnamed_3
Genes (753): LURAP1L, DNAJB6, ZNF100, CPAMD8, SHROOM3, NLGN1, CNGA1, FAT1, GATA2, TRAK1, SACK1B, MBOAT2, SQLE, RHBG, TRAF3IP2, THSD4, LPCAT3, SPATS2, CD82, DOC2B, HMGCS2, ASPA, TEC, ZNF460, TNS4, GSR, PISD, DNAJA4, IMMP2L, GRIN2B, HIP1R, PACSIN2, ELOVL5, SREBF1, MVD, MREG, TSC22D2, GLDC, MARCHF7, PIGQ, CSTPP1, NEXMIF, RNF11, ROBO2, SLC2A1, SMARCC1, ZNF516, SPIRE1, MYO6, GPR39, LATS2, LSS, ZC3H12B, ZNF208, NPNT, FAM110B, CXADR, NPEPPS, CHPT1, BHLHE40, NR1H4, NELFA, PAK6, FAM81A, GRM3, CCNL1, TNFRSF19, WDR72, ALAS1, SPAG16, SCNN1G, PABPC1L, VGLL3, GXYLT2, MCU, SCN3A, IFNLR1, TBC1D12, LRRTM4, TLN2, KIZ, CCDC181, SLC38A1, NCR3LG1, CEP95, CHKA, LITAF, TMPRSS4, TMTC2, NT5C2, KDM5B, CFAP47, HSPA5, CDH1, CKMT2, SLC25A29, DPY19L2, CRY1, PKIA, HMGCR, BRINP3, AP1G1, RBM11, RAB17, TSPAN5, SNTG1, ZNF676, EFHC2, DCDC2, PLXNA3, NOP58, ARL5B, TBL1XR1, SYNPR, SAMD11, PFKFB3, SEMA4B, ARID3B, RCOR1, PTPRJ, REL, LDLR, HSP90B1, AGR3, FNBP1L, ARIH1, FAM149A, TTC39C, MYO1E, NAPA, AZIN1, WWC1, GOLGA4, GMNN, GFPT1, MSMO1, CLIP4, HMGCS1, CYRIB, TRAF5, SETBP1, TXLNG, BARX2, PLA2G4F, MUC6, HELLS, B4GALT5, MBOAT1, PGCKA1, ARF4, ABHD11, DOT1L, SLC16A10, KCNH7, SH3RF1, AFAP1L2, TRAF1, VPS37B, PRDM16, NEK10, VMP1, TRPM6, KANK1, AGBL4, WSB1, SIK3, MROH1, HIF1A, SGMS2, MTMR8, F2RL1, DNAJB11, ADAMTS3, TRABD2B, XBP1, WEE1, ESPN, SYTL2, NUP62CL, KATNA1, SGCZ, RASGRP1, KLF10, GCNT4, PLPP4, ARMC3, STAM, PTP4A2, C3orf52, PFKFB1, GPR137B, CSPP1, S100A2, PAX8, MTR, CASZ1, POU2F2, LIPG, MECOM, RADX, STK33, UGDH, MYOF, MNS1, ADAM9, SCNN1B, SDK1, SH2D3A, SPAG9, SLC38A4, KCNJ3, SHCBP1, FSD1L, BCAR3, FRK, NFE2L2, TRAF4, KIF13B, PPP4R1, USP36, CALB1, NUAK2, WDFY2, PIP5K1A, KAZN, PLA2G6, PDIA3, PATJ, ICA1L, KRT8, RASAL1, CROT, POR, KCNK5, C5AR1, HUNK, PER2, DTNB, TFAP2A, FXR1, DKK2, ACTR3, GTF2IRD1, FHIT, BTBD9, TC2N, KCNJ15, EPHA2, CCNO, MYH10, HS3ST5, S100A1, EML6, PRICKLE2, FBXL2, SLC4A4, SNX8, MYO5B, TLK1, LRRN2, MXRA5, RAB9A, ATP12A, GAREM1, OXSR1, INSIG1, NBEAL2, KLF6, ANK3, PIK3C2G, PARM1, MYO5A, AATF, SGPP1, NFAT5, NRG4, KCNIP1, OVCH2, ALDH4A1, ZFAND6, PAX2, EYA3, SUSD1, BTG3, NIPAL1, NRCAM, SLC44A4, ZNRF2, FAM20A, FXYD4, ANOS1, RAB7A, FBXO34, ABTB2, CNKSR1, E2F3, LYN, TNFRSF10B, RNF128, BAIAP2, CRABP2, SLC25A33, KIAA0930, FRAS1, ARHGEF10L, ANGPT1, ATP2A2, LIMA1, GALNT3, HACD1, EML4, MAPK6, HKDC1, MXD1, MBOAT7, FNIP2, HSD11B2, PRKCA, PLEKHA6, MCOLN3, SKAP1, ACTR3C, MAFG, USP3, GABRA2, LAMB4, UBAP1, TOM1, CCDC88C, SLC9A2, STC1, SLC9A4, ADAM23, SAMD5, COBLL1, AQP3, IQUB, PAPSS2, BNIPL, SPTBN2, RBAK-RBAKDN, SDC4, DNM2, MYRF, SPATS2L, FAM169A, CRTC1, TWSG1, KCNQ1, PRKAG2, DLG2, LARP4B, DUSP2, PATL1, CLDN7, CHGB, MID1, APCDD1L, NDRG1, BTBD7, PYGO1, FASN, MPPED2, USP12, TPM4, GAB1, SLC25A25, VCL, SAMTOR, NEURL3, AFDN, SLMAP, ZNF14, NR3C2, DOCK3, SLC25A30, NR6A1, KIFC2, DERL3, RHCG, EYA4, UBE2H, B4GALNT3, SGCD, NFYA, BNC2, PPP2R3A, SREBF2, TMEM41B, NUP153, OCLN, TRAF3, L1CAM, GLA, SORD, ZFAND3, KCP, ABCB9, ADK, PTK2B, RPL36A-HNRNPH2, MYH14, RLF, CREB3L1, TUFT1, MRTFA, KCNC3, LAMC2, TNF, BHMT, TNFSF15, L2HGDH, C4orf54, SH3GL2, PTGES3, OFD1, MAP3K9, RDH10, ROR2, CWH43, TPD52, COL28A1, SLC16A4, PLEKHA4, PRR35, ARG2, UBE2K, ACTN4, EEIG1, BLNK, EMX1, INPP5J, SEMA3B, MOCOS, SNX29, FAM227A, GATA3, FGD4, STRBP, ARHGEF16, MT-CO3, LYPD6B, KDM6A, FGD3, COL9A2, NAMPT, KY, UBE2G1, SIPA1L1, FGF12, MTMR3, NEDD4L, RALYL, PARD3, MLF1, PRTG, MAP4K3, RASL11B, MEI4, MAP7, CD2AP, GRHL1, LETM2, MITF, SLC45A4, STX3, MT-ND4, LAPTM4B, KLHL25, EYA2, ZPLD1, HSPH1, SRGAP3, ANKS1B, PKHD1, SCML1, PGGHG, RAB15, NDFIP2, EIF2AK3, TOP6BL, SOX5, SLC14A2, CHP1, HPD, IQGAP2, MPZL3, TP53BP2, HPSE, PAK1, RIMBP2, LSR, NUP98, PUM1, BMPR1B, CRYBG1, SCN2A, SAMSN1, GCNT3, PDE3B, TRPV4, LPCAT2, ANKRD13A, TRPM3, PAWR, SYT9, B4GALNT2, GALNT7, GLS, TRA2A, TMEM116, GPM6B, NECTIN2, TBC1D9, SYK, SLC24A3, OVOL1, AQP2, SSH2, TOP1, SSC4D, BANK1, MAP3K14, HNRNPC, MARCHF11, NAALADL2, ARID3A, ERBB2, IKZF2, PAPPA, USP9X, ACAT2, H3-7, NR0B2, ACOT12, PHLDB3, CCDC198, DNAH5, DHRSX, KCNK13, ADAMTS16, PRDM2, STXBP6, VTCN1, ADIPOR2, SLC52A3, CDCP1, RBM47, MYO16, ZSWIM4, CFAP45, UBAP2, KHDC4, GNA13, HLF, TPST1, NUS1, KIAA1958, ZNF165, RRAD, IL1RAPL1, IFRD1, TOX, EHF, MYO10, GAS2L3, OPHN1, SLC30A2, LRRC63, PDE4D, VASN, EML5, FAM20C, SLC26A11, RHPN2, IGSF11, UCP2, TEAD3, YOD1, SGPP2, ARSJ, KCTD8, CADPS2, RAB11FIP4, CCSER1, GNB5, CMYA5, ICOSLG, IRF6, PNP, PTPN13, LHX1, BACH1, PALLD, MBP, CAP2, TSPAN1, ST14, QPCTL, IDI1, LMNA, PER1, PFKP, ILF3, PTH2R, TRIM71, PARD6B, RAB11FIP1, EPOR, SLC7A1, SPAG1, ELF5, KSR2, RNF24, MACC1, CBLC, ETF1, NPC1, SCN7A, NPAS2, OBSCN, RAB11FIP5, RNF185, SLC20A1, MT-ND5, SQSTM1, FSTL4, VAV2, PPP1R13L, MYO1B, MAFF, SLC8A1, MAPK4, MT-CO1, FHIP1A, VPS18, DOCK7, ADAMTSL3, EPB41L5, KLK1, SLC19A2, SCML2, BICDL2, CDK18, GPBP1, ITPKC, TMEM51, GLIS3, MAPK10, TICAM1, QPRT, CLDN4, PPARGC1A, IGF2BP2, LPIN2, ACADL, OGT, PPP1R9A, C1GALT1, HSPA4, SLC11A2, TMPRSS2, RPS6KA1, ZNF461, IL1RAPL2, CXCL3, KLF5, HOOK1, RALBP1, ABCB1, GPRC5A, RIPK4, ITGB8, TEX10, CACNA1E, PTBP3, TBX2, ILRUN, EZR, MT-ATP6, LIN7A, SOX6, STAT3, ENTREP2, ELOVL7, CSAD, PPP1R14C, PPARD, KIF26B, PRSS22, GDF15, SPAG17, FDFT1, PCLO, CLU, UNC5CL, SORCS2, MOK, ADAM22, PCDH7, EPB41L1, DNAJC3, LAD1, MAL2, GPR160, ERC1, MATCAP2, TES, UBR4, PITPNM1, HNF4G, REPS2, TTC39A, NT5DC3, NALF1, PROSER2, MT-ND4L, CDC42EP4, RNF149, PRPS2, FRS2, TOX3, ELL, FYB2, DYRK1A, TMEM178A, WFDC2, RAB3IP, FHOD3, GRIP1, ELF3, DCAF1, SAMD12, MT-CO2, KRT19, SH3TC1, PTGER1, CLCN6, MSR1, AFF4, PTGFR, SLC39A11, MDM2, LMO3, NOTCH2, ABO, CBFA2T2, ZNF440, MAP3K21, ARHGAP32, RASEF, PHTF2, KRT18
